Paper: PMC6771766
Source: Rummagene, which extracts columns of genes from supplementary tables. Genes are given as human symbols even where the study used another organism, and not in the table's order.

Column: pez407.nxml--Gene_symbol
Caption: et al., 2012. The validation of primers was performed by RT-qPCR, using a LightCycler **4**  PCR primers for vitamin D receptor, phosphorus transporters, and housekeeping genesVDRSLC20A1†SLC34A2†EIF3IEIF3FGAPDHPPIASDHATBPMATR3
Genes (10): VDR, GAPDH, PPIA, SLC20A1, EIF3F, SDHA, EIF3I, TBP, SLC34A2, MATR3
